Source: Rummagene, which extracts columns of genes from supplementary tables. Genes are given as human symbols even where the study used another organism, and not in the table's order.

Genes (602): ABCA5, ABI1, ABRACL, ACADM, ACAP2, ACAT2, ACTR6, ACYP1, ADD3, AFMID, AK4, ALDH16A1, ALDH5A1, ALDH6A1, ALG10, ALG10B, ALG14, ALG5, ALG8, AMMECR1, ANK2, ANLN, ANP32E, AP1S2, AP3M1, AP5M1, APIP, AQR, ARF4, ARHGAP19, ARMCX5-GPRASP2, ARNT, ARPP19, ARSB, ATAD1, ATF7IP2, ATP6V1A, ATP6V1C1, ATP6V1C2, ATP6V1D, B3GALT1, B4GALT6, BCL10, BET1, BRCC3, BROX, BTF3L4, BUB3, BZW1, C11orf58, C1orf174, C2orf76, C4orf33, C6orf62, CACNA2D3, CALM2, CAPZA1, CAPZA2, CBLL1, CBX3, CCDC117, CCDC77, CCNB2, CCNC, CCND2, CCNE2, CCT2, CCT8, CD109, CDC42, CDC42SE2, CDC7, CDK5RAP1, CDK7, CDKAL1, CENPK, CENPW, CEP152, CEP20, CEP70, CGN, CHORDC1, CHP1, CHUK, CISD2, CKS1B, CLDND1, CLIC4, CLPX, CMTM6, COMMD10, COMMD2, COPS4, COX15, COX16, COX17, COX7B, COXFA4, CPNE8, CPSF3, CRIPT, CTDSPL2, CTSK, CUL4B, CUL5, CWC15, CWF19L1, CYCS, CYP20A1, DAAM1, DARS2, DBT, DCAF13, DCAF16, DCAF17, DCBLD2, DCP2, DCUN1D4, DDX1, DDX18, DENR, DEPDC1B, DLGAP5, DNA2, DNAH3, DNAJC24, DOCK7, DPY19L3, DPY19L4, DRC8, DSC2, DYNC1I2, DYNC2H1, EAF2, ECT2, EDIL3, EEF1E1, EFNA5, EHBP1, EIF2AK2, EIF2B3, EIF3E, EIF4E, EIF4E2, ELL2, EMB, EMC2, ENOX2, ENPP1, ENTPD7, ENY2, EOGT, EPRS1, ERI2, ETNK1, ETS1, EXOSC8, EXOSC9, EXPH5, EYA3, FAABTP, FAAH2, FAM114A2, FAM171B, FAM227B, FAM76A, FANCL, FAR2, FARSB, FBXO3, FBXO48, FBXO8, FIRRM, FRG1, FXR1, FYTTD1, GABARAPL2, GABPB2, GAN, GCA, GET1, GFM2, GFPT1, GHITM, GINS1, GK5, GLMN, GLS, GLT8D2, GLTP, GMFB, GNG10, GNPDA2, GOLIM4, GOLT1B, GPBP1L1, GPD2, GPRASP1, GSTCD, GTF2H3, GULP1, HACL1, HAT1, HAUS1, HBS1L, HDAC1, HECTD2, HELLS, HESX1, HIBCH, HIGD1A, HLTF, HMGB1, HMGB2, HMGB3, HMGN3, HMGN5, HMMR, HNRNPA3, HNRNPH3, HSBP1L1, HSPE1, HTR1D, IDH1, IFITM1, IFT80, IFTAP, IMPA1, ING3, INPP5F, INTS2, INTS4, IREB2, ITGA1, ITGAV, JAZF1, KAT2B, KCNAB1, KGD4, KIF15, KIF18A, KIF20B, KIF21A, KNTC1, KRIT1, L3MBTL3, LAMTOR3, LARS1, LIN7C, LMBRD1, LRBA, LRRC40, LRRC49, LRTOMT, LSM12, LSM3, LSM5, LTN1, LYPLAL1, LYRM7, LYSMD1, MAD2L1, MAGOH, MAGOHB, MAPK8, MATR3, MDH1, MED14, MED4, MFN1, MFSD1, MGST1, MIX23, MLH1, MLLT11, MMADHC, MMGT1, MMUT, MNAT1, MOCS2, MORF4L2, MOSPD1, MPDZ, MPHOSPH6, MPHOSPH9, MPV17L, MPZL3, MRPL1, MRPL13, MRPL22, MRPL24, MRPL42, MRPL47, MRPL48, MRPS18C, MRPS22, MRPS9, MTFR1, MTHFD1, MTRR, MTTP, MYL12A, MYO5C, N4BP2, NAALAD2, NAPB, NARS1, NCAPG2, NCAPH, NDC80, NDUFA5, NDUFA9, NDUFB1, NDUFB3, NDUFB5, NDUFS1, NEDD1, NEDD4, NEXN, NIPSNAP3A, NMD3, NMI, NOP58, NPHP3, NPM1, NRAS, NSF, NUDCD1, NUDT13, NUDT3, NUF2, NUP160, NUP205, NUP37, NUP43, NVL, NXT2, OAT, OMA1, OPA1, ORC3, OSBPL8, OSTC, OTUD6B, OXCT1, PAFAH1B2, PAIP1, PARD6B, PARG, PARP2, PARPBP, PBRM1, PDCD10, PDLIM5, PDS5B, PDZD8, PET100, PEX3, PFDN4, PFKFB2, PGAP1, PGGT1B, PHACTR2, PHF6, PICALM, PIK3C3, PJA2, PLCE1, PLEKHA3, PLRG1, PLS1, PLS3, PMPCB, POLA1, POLE2, POLR2B, POLR2K, POLR3G, POMP, PPHLN1, PPIL4, PPIP5K2, PPP1R2, PPP2R1B, PPP3CA, PPP3R1, PRDX3, PREPL, PRIM2, PROM1, PRORP, PRXL2C, PSMA5, PSMA6, PSMB4, PSMC2, PSMC6, PSMD14, PTBP2, PTGES3L, PTS, PTTG1, PUS10, RAB21, RAB2B, RABGAP1L, RABL3, RAD51AP1, RAD54B, RANBP9, RARS1, RASGRF2, RBBP5, RBIS, RBM25, RBMS3, RCAN3, RDH10, RDX, RECQL, RFC3, RIMOC1, RMND5A, RNF125, RNF13, RNF138, RNF2, RNFT1, RO60, ROBO1, RPL23, RPS26, RRM1, RRM2B, RRP15, RSL24D1, RSPRY1, RWDD3, SACM1L, SAMD8, SASS6, SCFD1, SCML1, SCML2, SCP2, SCPEP1, SDHD, SEC23IP, SEC61G, SEL1L, SENP7, SERINC1, SERPINI1, SF3B1, SFXN1, SGPL1, SH3BGRL, SKA2, SKIC3, SLC10A7, SLC12A2, SLC15A2, SLC25A14, SLC25A24, SLC25A40, SLC30A7, SLC35A3, SLC38A9, SLC49A4, SLC6A15, SLK, SLU7, SMARCAD1, SMC2, SMU1, SNAP23, SORBS2, SORL1, SP100, SPAST, SPC24, SPC25, SPCS2, SRBD1, SREK1IP1, SRP54, SRP9, SRSF6, SSB, SSBP1, SSR3, STAG1, STAG2, STC1, STX12, STXBP3, STXBP4, SUCLG1, SUDS3, SUGT1, SYPL1, TAF9B, TATDN1, TBC1D15, TBC1D23, TBL1XR1, TCF4, TDG, TECTA, TENT2, TEX14, TFAP4, THOC2, THRAP3, TLK1, TM6SF1, TMBIM4, TMEM167A, TMEM182, TMEM41B, TMEM45A, TMT1A, TMTC3, TMX1, TMX2, TOP2A, TP53, TPRKB, TRA2A, TRAPPC2, TRAPPC6B, TRDMT1, TRIM5, TRIQK, TRMT11, TSLIG1, TSN, TSNAX, TSPAN10, TSPAN12, TTC3, TTC39C, TTK, TWSG1, TXN, U2SURP, UBA3, UBB, UBE2D4, UBE2N, UBE2V2, UBR1, UBXN2B, UBXN8, UCHL3, UGDH, UQCRB, USO1, USP15, UTP20, UTP6, VAPA, VBP1, VGLL3, VPS45, VRK1, VSIG10, VTA1, WDR12, WDR3, WDR35, WDR48, WDR76, WNK3, WRN, WWTR1, XRCC4, XRCC5, YIPF6, YTHDF2, ZDHHC2, ZFAND1, ZMYM6, ZNF100, ZNF165, ZNF181, ZNF33A, ZNF33B, ZNF480, ZNF532, ZNF573, ZNF674, ZNF675, ZNF678, ZNF708, ZNF738, ZNF81, ZNG1A, ZNG1B, ZRANB2, ZWILCH, ZYG11B
Column: supp_073502.119_Supplemental_TableS2_VennDiagram_Overlap_Analysis_GeneLists_SuppTable.xlsx-DownRegulated_vs_YTH2-RIP-Unnamed_1
Caption: Supplemental Material

Genes (276): ABI1, ACAT2, ADAM10, ALDH16A1, AMMECR1, ANLN, ANP32E, AQR, ARID1B, ARID2, ARL6IP1, ARPP19, ARSB, ATP1B1, ATP6V1C1, AXL, B3GALT1, B4GALT1, B4GALT6, BCAP29, BCLAF1, BRCC3, C18orf54, C1orf174, C6orf62, CALM2, CASP2, CBLL1, CBX5, CCDC117, CCDC77, CCNB2, CCND2, CCT8, CDC7, CDK2, CEBPZ, CEP152, CGN, CLIC4, CMTM6, COMMD10, COX15, COX16, CRIPTO, CTDSPL2, CUZD1, CWF19L1, DARS2, DCAF13, DCAF16, DCP2, DEPDC1B, DNA2, DNAJC3, DPPA4, DPY19L3, DPYSL2, DR1, DSC2, DSG2, EHBP1, EIF2A, EIF2B3, EIF2S3, EIF4B, EIF4E2, ENAH, ENPP1, EPRS1, ETS1, EXOSC8, EYA3, FAM171B, FANCL, FERMT2, FGF12, GHITM, GINS1, GLMN, GLS, GLTP, GOLIM4, GOLT1B, GPC6, GPR27, GRHL2, GSTCD, H2AZ1, HDAC1, HELLS, HHLA1, HIGD1A, HIPK1, HMGB1, HMGB3, HMGCS1, HMGN5, HNRNPA3, HNRNPH1, HSPA8, HSPE1, HTR1D, IDH1, INPP5F, IRF6, ITGAV, KCTD12, KIF20B, KLHL4, LARS1, LIMA1, LIN28A, LMO3, LRBA, LRRC40, LSM12, LTN1, LYSMD1, MAGOHB, MAPK1IP1L, MCFD2, MEX3D, MLLT11, MORF4L2, MRPS9, MYEF2, MYL12A, N4BP2, NOL9, NOP58, NRK, NTS, NUCKS1, NUDT3, NUP160, NUP205, NUP50, NUSAP1, NVL, OGT, OPA1, OSBPL8, PAFAH1B2, PBRM1, PDS5B, PDZD8, PFKFB2, PHACTR2, PHKB, PICALM, PJA2, PLS3, POLR3G, PPP2R1B, PPP3CA, PPP3R1, PROM1, PRR11, PSMB4, PSMC2, PTPN11, PTPN14, PTS, RAB21, RAB2B, RAD54B, RALGPS2, RANBP9, RAP2B, RAP2C, RASGRF2, RASSF3, RBM25, RCAN3, RDX, RECQL, RIMOC1, RMND5A, RO60, ROBO1, RPL23, RPP30, RRM1, RRM2B, RRP15, RSPRY1, RWDD3, SACM1L, SAMD8, SAR1A, SCPEP1, SDAD1, SEC23IP, SEL1L, SEMA3D, SERINC3, SET, SF3A3, SGPL1, SKA2, SKIL, SLC11A2, SLC12A2, SLC15A2, SLC16A1, SLC25A24, SLC35F2, SLC38A1, SLC39A10, SLC39A11, SLC39A9, SLC7A2, SLK, SMARCAD1, SNX27, SORL1, SPAG5, SPAST, SPC25, SRBD1, SRSF6, SS18, SSBP1, SSR1, SSR3, ST6GAL2, STC1, STOM, STRN3, TAOK1, TBC1D24, TBL1XR1, THRAP3, TLK1, TMEM167A, TMEM41B, TMT1A, TMTC3, TOP2A, TOR1AIP2, TP53, TRDMT1, TRIM5, TSC22D2, TSN, TTC39C, TXNRD1, UBA3, UBA6, UBE2V1, UBE4A, UGDH, UPF2, USO1, USP9X, UTP20, VBP1, VGLL3, VSIG10, WDR3, WDR48, WNK3, XPO1, XRCC5, YTHDF2, ZC3HAV1, ZFAND1, ZNF165, ZNF33A, ZNF33B, ZNF480, ZNF532, ZNF678, ZNF708, ZWILCH
Column: supp_073502.119_Supplemental_TableS2_VennDiagram_Overlap_Analysis_GeneLists_SuppTable.xlsx-DownRegulated_vs_m6A-RIP-DownRegulated_vs_m6A_RIP
Caption: Supplemental Material

Genes (557): ABCA5, ABCB1, ABCE1, ABRACL, ABRAXAS1, ACADM, ACAP2, ACSM3, ACTR6, ACYP1, ADD3, AFMID, AK4, AK6, AKR1C3, ALDH1A1, ALDH5A1, ALDH6A1, ALG10, ALG10B, ALG14, ALG5, ALG8, ANGEL2, ANO5, AP1S2, AP3M1, AP5M1, APELA, APIP, APOB, ARF4, ARHGAP18, ARHGAP19, ARMCX5-GPRASP2, ARNT, ATAD1, ATP5F1C, ATP5MC1, ATP5PB, ATP5PF, ATP6V1A, ATP6V1C2, ATP6V1D, AZIN1, B2M, BCL10, BET1, BROX, BTF3L4, BUB3, BZW1, C11orf58, C12orf56, C1orf54, C2orf76, C4orf33, CA3, CA5B, CACNA2D1, CACNA2D3, CAPZA1, CAPZA2, CARMIL1, CARNMT1, CBX3, CCAR1, CCDC172, CCDC39, CCNC, CCNE2, CCT2, CCT5, CD109, CD3G, CDC42, CDC42SE2, CDH9, CDK5RAP1, CDK7, CDKAL1, CEBPZOS, CENPK, CENPN, CENPW, CEP20, CEP70, CEPT1, CHORDC1, CHP1, CHUK, CIP2A, CISD2, CKS1B, CLDN11, CLDND1, CLPX, CNOT9, CNTN1, COMMD2, COPS4, COX17, COX7B, COXFA4, CPNE8, CPS1, CPSF3, CRIPT, CRIPTO3, CSRNP3, CTSK, CTSV, CUL4B, CWC15, CXADR, CYCS, CYP20A1, CYP2B6, CYP3A5, DAAM1, DAZL, DBT, DCAF17, DCBLD2, DCPH1, DCUN1D4, DDX1, DDX18, DENR, DLGAP5, DNAH3, DNAJC24, DOCK5, DOCK7, DPPA3, DPY19L4, DRC3, DRC8, DYNC1I2, DYNC2H1, EAF2, ECT2, EDIL3, EEF1E1, EFNA5, EIF2AK2, EIF3D, EIF3E, EIF4E, EIF4G2, ELL2, EMB, EMC2, ENOX2, ENY2, EOGT, ERI2, ERO1A, ETFRF1, ETNK1, ETV1, EXOSC9, EXPH5, FAABTP, FAAH2, FAM114A2, FAM133A, FAM227B, FAM234B, FAM76A, FANCD2, FAR2, FARSB, FBXO3, FBXO48, FBXO8, FIRRM, FMO1, FRG1, FXR1, FYTTD1, GABARAPL2, GABPB2, GALC, GALNT5, GAN, GAS2, GCA, GFM2, GFPT1, GJB7, GK5, GLIPR1L1, GLT8D2, GMFB, GNG10, GNPDA2, GOLM2, GPBP1L1, GPD2, GPRASP1, GTF2H3, GUCD1, GULP1, H1-3, HACL1, HAT1, HAUS1, HBS1L, HECTD2, HELZ, HESX1, HIBCH, HLA-DRA, HLTF, HMGB2, HMGN3, HMMR, HNRNPH3, HSBP1L1, IFITM1, IFT80, IFTAP, IMPA1, ING3, INTS2, INTS4, IREB2, ITGA1, JAZF1, KAT2B, KCNAB1, KGD4, KIF15, KIF18A, KIF21A, KNL1, KRIT1, L3MBTL3, LAMTOR3, LBR, LIN7A, LIN7C, LMBRD1, LPAR4, LPP, LRCH2, LRRC49, LRTOMT, LSM3, LSM5, LUZP2, LYG2, LYPLAL1, LYRM7, MACC1, MAD2L1, MAGOH, MAGT1, MAL2, MAPK8, MATR3, MDH1, MED14, MED4, MFN1, MFSD1, MGST1, MINDY3, MIX23, MLH1, MMADHC, MME, MMGT1, MMUT, MNAT1, MOCS2, MOSPD1, MPDZ, MPHOSPH6, MPHOSPH9, MPV17L, MPZL3, MRPL1, MRPL13, MRPL22, MRPL24, MRPL42, MRPL47, MRPL48, MRPS18C, MRPS22, MTFR1, MTHFD1, MTREX, MTRR, MTTP, MYO5C, NAA20, NAALAD2, NAPB, NARS1, NCAPG2, NCAPH, NDC80, NDUFA12, NDUFA5, NDUFA9, NDUFB1, NDUFB3, NDUFB5, NDUFS1, NECAB1, NEDD1, NEDD4, NEXN, NIPSNAP3A, NMD3, NMI, NPHP3, NPM1, NRAS, NSF, NUDCD1, NUDT13, NUDT19, NUF2, NUP107, NUP155, NUP37, NUP43, NXT2, OAT, OMA1, OPN1SW, ORC3, ORM2, OSTC, OTUD6B, OXCT1, PAGE4, PAIP1, PARD6B, PARP2, PARPBP, PCDHB9, PCLAF, PCNX4, PDCD10, PDGFD, PDLIM5, PET100, PEX3, PFDN4, PGAP1, PGGT1B, PHF6, PIK3C3, PITPNB, PLCE1, PLEKHA3, PLRG1, PLS1, PMPCB, PNPT1, POLA1, POLE2, POLR2B, POLR2K, POMP, PPHLN1, PPIL4, PPIP5K2, PPP1CB, PPP1R2, PPP2R5C, PRDX3, PREPL, PRIM2, PRORP, PRXL2C, PSMA3, PSMA5, PSMA6, PSMC6, PSMD14, PTBP2, PTGES3L, PTTG1, PUM3, PUS10, RABGAP1L, RABL3, RAD51AP1, RARS1, RB1, RBBP5, RBIS, RBMS3, RDH10, RFC3, RINT1, RNF125, RNF13, RNF138, RNF2, RNFT1, RSL24D1, SAMD3, SASS6, SCFD1, SCG3, SCML1, SCML2, SCN7A, SCP2, SDHD, SEC61G, SELENOF, SELENOI, SEMG1, SENP7, SERINC1, SERPINI1, SF3B1, SFXN1, SH3BGRL, SINHCAF, SKIC3, SLC10A7, SLC25A14, SLC25A40, SLC30A7, SLC35A3, SLC35F1, SLC38A4, SLC38A9, SLC44A5, SLC49A4, SLC6A15, SLCO4C1, SLU7, SMC2, SMU1, SNAP23, SORBS2, SP100, SPC24, SPCS2, SPDL1, SREK1IP1, SRP54, SRP9, SSB, ST8SIA1, STAG1, STAG2, STAT4, STK17B, STK26, STT3A, STX12, STXBP3, STXBP4, SUCLG1, SUDS3, SUGT1, SYPL1, SYT4, TAC1, TAF9B, TATDN1, TBC1D15, TBC1D23, TBC1D31, TBC1D32, TCEAL9, TCF4, TDG, TECTA, TEK, TEX14, TFAP4, THOC2, TIPIN, TM4SF18, TMBIM4, TMCO1, TMEM144, TMEM182, TMEM209, TMEM33, TMEM45A, TMX1, TMX2, TPRKB, TRA2A, TRAPPC13, TRAPPC2, TRAPPC6B, TRIQK, TRMT11, TSLIG1, TSNAX, TSPAN10, TSPAN12, TSPAN6, TTC3, TTK, TUBGCP4, TWSG1, TXN, U2SURP, UBB, UBE2D4, UBE2J1, UBE2N, UBE2V2, UBR1, UBXN2B, UBXN8, UCHL3, UNC80, UPK1B, UQCRB, UQCRC2, USP15, UTP11, UTP6, VAPA, VPS45, VRK1, VSNL1, VTA1, WDR12, WDR35, WDR72, WDR76, WIPF3, XPO4, XRCC4, YIPF6, ZDHHC2, ZMYM6, ZNF100, ZNF181, ZNF207, ZNF506, ZNF573, ZNF674, ZNF675, ZNF81, ZNG1A, ZNG1B, ZNG1E, ZRANB2, ZYG11B
Column: supp_073502.119_Supplemental_TableS2_VennDiagram_Overlap_Analysis_GeneLists_SuppTable.xlsx-DownRegulated_vs_m6A-RIP-Unnamed_1
Caption: Supplemental Material

Paper: PMC7266156 (part 4 of 4)
